Paper: PMC6097446
Source: Rummagene, which extracts columns of genes from supplementary tables. Genes are given as human symbols even where the study used another organism, and not in the table's order.

Column: 13075_2018_1677_MOESM9_ESM.docx-0-Gene_symbol
Caption: and Pathway enrichment analysis, a gene interaction network was constructed (Fig. 7; Additional file **9**)  Top 20 most significantly regulated genes in signal-net. (DOCX 15 kb)
Genes (20): FGFR2, FOS, GNB4, ITGA1, ITGA10, ITGA3, ITGA4, ITGA6, ITGA7, ITGA8, JAK2, JUN, KDR, KIT, MAPK14, MET, PIK3CB, PIK3R3, PLCB4, SOCS1

Column: 13075_2018_1677_MOESM7_ESM.xlsx-Differentially_expressed_genes-Gene_Symbol; 13075_2018_1677_MOESM7_ESM.xlsx-gene-list-Gene_Symbol
Caption: metallothionein 1F (MT1F) and ectonucleotide pyrophosphatase 1 (ENPP1) with their fold changes were 106, **7**  Full list of differentially expressed mRNAs and lncRNAs. (XLSX 1394 kb)
Genes (1612): A2M, ABCA4, ABCA5, ABCA6, ABCA8, ABCA9, ABCC1, ABCG2, ABHD2, ABL2, ABLIM3, ABRACL, ACACA, ACADSB, ACAT2, ACKR3, ACO1, ACOX2, ACSL3, ACSS1, ACSS3, ACY1, ADAM10, ADAM17, ADAM19, ADAM28, ADAM33, ADAM9, ADAMDEC1, ADAMTS1, ADAMTS14, ADAMTS15, ADAMTS2, ADAMTS5, ADARB1, ADCY4, ADCY6, ADCY9, ADD3, ADGRA2, ADGRD1, ADGRL2, ADM, AFF1, AFF2, AGAP1, AGAP4, AGAP5, AGAP9, AGFG2, AGRN, AHCYL1, AHNAK2, AKAP12, AKAP6, AKR1C1, AKR1C3, ALCAM, ALDH1L2, ALDH3A1, ALPL, AMPD3, ANGPTL1, ANGPTL2, ANGPTL7, ANK2, ANKFY1, ANKRD1, ANKRD13A, ANKRD29, ANKRD35, ANKRD50, ANKRD6, ANO8, ANOS1, ANPEP, ANTXR2, ANXA8, ANXA8L1, AOC2, AP1G2, AP3B1, AP4E1, APBB1IP, APH1B, APLN, APMAP, APOB, APOBEC3C, APOE, APOL2, APOL3, APOL6, APOLD1, ARAP2, ARFGEF3, ARHGAP18, ARHGEF10, ARHGEF10L, ARHGEF26, ARHGEF28, ARL14EP, ARL17A, ARL4C, ARL4D, ARMC9, ARNT2, ARPC5, ARRDC3, ARRDC4, ARSB, ARSG, ASAP2, ASPH, ATF3, ATG14, ATG2B, ATM, ATP10D, ATP11B, ATP11C, ATP13A2, ATP13A3, ATP1B1, ATP2A2, ATP2B4, ATP5F1D, ATP6AP2, ATP6V1B2, ATP8B1, ATP9A, ATRNL1, AVPI1, AXL, B4GALT2, B4GALT5, BACH1, BAG2, BAIAP2L1, BAMBI, BASP1, BAZ2B, BCAT1, BDKRB2, BEND7, BFSP1, BGN, BHLHA15, BHLHE40, BHLHE41, BHMT2, BIRC3, BIRC6, BLID, BLTP3A, BMAL2, BMERB1, BMP1, BNIP3, BRINP2, BST1, BTG3, C11orf68, C11orf87, C1GALT1, C1GALT1C1, C1QTNF1, C1QTNF3, C1R, C1S, C1orf198, C1orf21, C20orf96, C2CD2, C3, C4A, C4B, C5, C6orf132, C8orf58, CA11, CA12, CA13, CA2, CA3, CA9, CABLES1, CACNA1A, CACNA1C, CACNA2D1, CACNB4, CADM1, CALD1, CALHM5, CALU, CAMK2D, CAPN3, CAPN6, CAPS2, CASP3, CAV3, CAVIN2, CAVIN3, CCBE1, CCDC102B, CCDC136, CCDC18, CCDC34, CCDC39, CCDC50, CCDC69, CCDC93, CCKAR, CCL11, CCL28, CCL5, CCNA2, CCNL1, CCNYL1, CD14, CD164, CD24, CD248, CD34, CD38, CD44, CD47, CD83, CDC14B, CDC42EP2, CDH10, CDH19, CDH2, CDH8, CDHR3, CDKL5, CDKN2C, CDON, CELF2, CEMIP, CEP120, CERS6, CFH, CFLAR, CH25H, CHD1L, CHMP4C, CHPF, CHRDL1, CHRDL2, CHRFAM7A, CHRM2, CHST15, CIT, CITED4, CLC, CLCC1, CLCN3, CLDN12, CLDN3, CLDN7, CLEC12A, CLEC18A, CLEC18B, CLEC18C, CLEC3B, CLIC3, CLK1, CLOCK, CLSTN2, CMIP, CMKLR1, CMKLR2, CMTM4, CMTM6, CNR1, CNTNAP1, CNTRL, COL10A1, COL11A1, COL14A1, COL2A1, COL3A1, COL8A1, COLEC12, CORO1C, COX8A, CP, CPA4, CPE, CPEB2, CPEB4, CPED1, CPLANE1, CPOX, CPPED1, CPXM1, CPXM2, CREB3L2, CRISPLD1, CRISPLD2, CSF1, CSGALNACT1, CSNK1A1, CTDSP1, CTF1, CTNNAL1, CTNNB1, CTSB, CTSC, CTSK, CTSL, CUL4B, CUTA, CX3CL1, CXCL1, CXCL8, CYB561A3, CYB5A, CYB5R4, CYP1B1, CYP26B1, CYP4X1, CYP51A1, CYP7B1, CYTH3, CYYR1, DAAM1, DAB2, DAG1, DAGLB, DALRD3, DCBLD1, DCBLD2, DCC, DCDC1, DCLK1, DCLK2, DCTPP1, DDAH1, DDHD1, DDHD2, DDIT4, DDIT4L, DDX3Y, DDX5, DDX60L, DEFB1, DEPP1, DESI2, DGKE, DGKG, DGLUCY, DHCR7, DIAPH2, DKK1, DLL1, DMTF1, DMXL1, DNAJC30, DNMBP, DOCK11, DOCK9, DOK6, DPP6, DPT, DPYSL3, DRAM1, DRD1, DSC2, DSEL, DSG3, DSP, DTX3, DUSP1, DUSP14, DUSP4, DUSP5, DUSP6, DYNC1H1, DYNC1LI2, DYNC2H1, EBF1, EBF3, ECRG4, EDIL3, EDN1, EEA1, EEFSEC, EFNA4, EFNB2, EFR3A, EGF, EGR2, EHBP1, EHD3, EHD4, EID3, EIF1AX, EIF1AY, EIF3G, EIF4B, ELAPOR2, ELL2, ELMOD2, EMC7, EMILIN2, EMP1, ENDOD1, ENOX2, ENPP1, ENPP2, ENPP4, ENTPD5, ENTPD7, EPB41, EPB41L3, EPB41L5, EPG5, EPGN, EPHA5, EPHB4, EPYC, ERC1, ERCC6, ERO1A, ESR1, ETNK1, ETS2, ETV1, EVC, EVI2A, EVI2B, EXOSC5, EXPH5, EYA1, F13A1, F2R, F2RL1, F8A1, FABP3, FADS3, FAM120C, FAM168A, FAM171B, FAM174B, FAM180A, FAM20B, FAM3C, FAM43A, FAM47C, FAM89A, FAM91A1, FAN1, FAR1, FARP2, FASTKD2, FAT1, FAT2, FAT3, FBLN2, FBLN5, FBN1, FBN2, FBXO30, FDX1, FEM1C, FER, FGD4, FGF2, FGF9, FGFR2, FHDC1, FHL1, FHL3, FHOD3, FKBP9, FLG, FLNC, FMNL3, FMO2, FNBP1L, FNDC4, FOS, FOSB, FOXA1, FOXO1, FOXO3, FOXQ1, FRMPD4, FRRS1L, FRY, FSTL1, FTH1, FXYD1, FXYD5, FYN, FZD6, FZD8, GABARAPL1, GADD45B, GALNT11, GALNT12, GALNT15, GALNT16, GALNT18, GALNT3, GAREM1, GAS1, GAS7, GASK1B, GBE1, GCH1, GCLM, GCNT1, GCNT4, GDAP2, GDF15, GDF6, GEM, GFRA1, GGT5, GHR, GK5, GLG1, GLRB, GLRX, GLS, GLT8D2, GLUD1, GLUL, GLYATL2, GMNC, GNA14, GNB4, GNPDA2, GNPTAB, GNS, GOLGA8A, GOLGA8B, GPCPD1, GPD1L, GPER1, GPI, GPNMB, GPR107, GPR12, GPR135, GPR176, GPR88, GPRC5C, GPT2, GPX3, GRB14, GSAP, GSK3B, GSTT2, GSTT2B, GTF2IRD1, GXYLT1, GXYLT2, GYPC, GYS1, H1-0, H1-1, H1-2, H1-4, H2AC15, H2AC21, H2AJ, H2BC14, H2BC21, H2BC3, H3C11, H3C2, H4C11, H4C2, H4C3, H4C4, H4C6, H4C8, HAPLN1, HAUS6, HCFC1R1, HCFC2, HCK, HCLS1, HEATR5A, HECW2, HEG1, HEMK2, HES1, HILPDA, HK2, HLA-B, HLA-C, HLA-DRB1, HLA-F, HMCN1, HMGCS1, HNMT, HOOK3, HORMAD1, HOXA1, HOXA2, HOXB5, HOXB6, HOXC8, HOXD10, HOXD11, HP, HPS5, HRCT1, HS3ST3B1, HSBP1L1, HSD17B14, HSD17B2, HSD3B7, HSDL1, HSP90B1, HSPA2, HSPB6, HSPB7, HTR2A, HUNK, HYCC1, IBTK, ICAM1, ICMT, ID2, IDS, IER2, IER3, IER3IP1, IFFO1, IFFO2, IFNAR1, IFT22, IFT81, IGDCC4, IGF1, IGF2BP2, IGFBP2, IGFBP3, IGFBP5, IGFBP6, IGFBP7, IGFN1, IGIP, IGK, IL13RA2, IL17RB, IL18, IL1RAP, IL20RB, IL26, IL32, IL33R, INHBA, INHBB, INPP4B, INSIG2, IPMK, IPO4, IRAG1, IRAK3, IRF1, IRS1, ISYNA1, ITFG1, ITGA1, ITGA10, ITGA3, ITGA4, ITGA6, ITGA7, ITGA8, ITGBL1, ITM2C, ITPR1, ITSN2, JAK2, JCAD, JCHAIN, JUN, JUND, JUP, KATNBL1, KCNA4, KCNB1, KCND2, KCND3, KCNH1, KCNIP1, KCNIP3, KCNJ2, KCNK1, KCNK15, KCNK6, KCNQ3, KCNT2, KCTD12, KCTD16, KCTD20, KCTD9, KDM1B, KDM5D, KDR, KHDC1L, KHDRBS3, KIAA0040, KIAA0513, KIAA1671, KIF13B, KIF1B, KIF5B, KIT, KITLG, KLC1, KLF11, KLF2, KLF3, KLF6, KLF7, KLF9, KLHL15, KLHL5, KPNA2, KRT18, KRT19, KRT222, KRT34, KRTAP1-1, KRTAP1-5, KRTAP10-3, KRTCAP2, KYNU, L1CAM, L3MBTL4, LACC1, LAMA2, LAMA3, LAMC1, LAPTM5, LBP, LCA5, LCP1, LCTL, LDHA, LDOC1, LENG9, LEP, LEPR, LGALS3BP, LGALSL, LHFPL2, LMAN2, LMBRD2, LMCD1, LMO7, LOC647264, LONRF2, LOX, LOXL2, LOXL3, LPGAT1, LPP, LPXN, LRATD2, LRCH2, LRP12, LRP5, LRRC17, LRRC2, LRRC37A2, LRRC37A3, LRRK1, LRRK2, LRRN4CL, LTBP2, LTF, LURAP1L, LXN, LY6K, LYG1, LYN, LYPD3, LYST, LYVE1, MACIR, MAFF, MAFK, MAGED2, MAGED4, MAGEH1, MAGI1, MAMLD1, MAN1A1, MAN1A2, MAN1C1, MAOA, MAOB, MAP1A, MAP1B, MAP1LC3C, MAP3K11, MAP3K14, MAP3K20, MAP3K3, MAP3K4, MAP3K8, MAPK14, MAPT, MARCHF1, MARCHF4, MAZ, MB21D2, MBTPS2, ME2, MEAF6, MEDAG, MEF2A, MEGF10, MEGF6, MELTF, MEOX2, MESD, MET, METRNL, METTL22, METTL24, MFAP4, MFAP5, MGAT1, MGP, MGST3, MID1, MID2, MINDY2, MITF, MKLN1, MKX, MLST8, MLXIPL, MME, MMP1, MMP19, MMP2, MMP3, MNMIP1, MOCOS, MOCS3, MON1B, MOSPD1, MPHOSPH6, MPZL1, MRE11, MRGPRX3, MRM2, MRPL17, MRPL53, MRPS28, MSC, MSI2, MSMO1, MSMP, MSRB3, MST1, MT1A, MT1E, MT1F, MT1G, MT1M, MT1X, MT2A, MTCL1, MTERF2, MTMR10, MTMR9, MTSS1, MXRA5, MYCBP2, MYCBPAP, MYEF2, MYG1, MYO1E, MYO5A, MYO5B, MYO6, MYRIP, NAA25, NAGS, NALCN, NAMPT, NAP1L3, NAPB, NAV3, NBEAL1, NBPF10, NBPF12, NBPF15, NCAM1, NCAM2, NCEH1, NCK2, NCKAP5, NCOA2, NCOA3, NDNF, NDRG1, NDST1, NEBL, NEDD9, NEK10, NF2, NFATC1, NFE2L2, NFE2L3, NFIL3, NFKBIA, NFKBIZ, NGF, NID1, NID2, NIPA1, NKG7, NLGN4Y, NLRC5, NLRP10, NOA1, NOCT, NOMO1, NOMO2, NOMO3, NOP53, NPDC1, NPIPB3, NPM3, NPR3, NQO1, NR2F1, NR4A2, NRIP1, NRN1, NRP1, NSF, NT5C2, NT5DC1, NTM, NTN1, NTN4, NTRK2, NUAK2, NUDT19, OAS1, OAS2, OCLN, ODAD2, ODC1, OGA, OGFRL1, OGN, OLFM2, OLFML1, OLFML2B, OMD, OR10G8, OR10G9, OR2A1, OR51E2, ORMDL2, OSBPL3, OSBPL7, OSBPL8, OSMR, OSR1, OSR2, OSTF1, P4HA1, PAFAH1B1, PAG1, PAPSS2, PARD3B, PARP14, PAX1, PBX1, PCDHB5, PCDHB6, PCID2, PCNX1, PCNX4, PCSK2, PCYOX1, PDCD5, PDE1A, PDE5A, PDE7A, PDGFD, PDIA5, PDK1, PDK3, PDK4, PDLIM1, PDLIM5, PDPN, PDXK, PDZD8, PEAK1, PEG10, PELI2, PEPD, PEX39, PFKFB3, PFKP, PFN2, PGAM2, PGAP3, PGD, PGGT1B, PGLS, PGM1, PHC1, PHF1, PHKA1, PHKB, PHYHD1, PI3, PID1, PIEZO2, PIGZ, PIK3CB, PIK3R3, PIM2, PITRM1, PKD2, PKIG, PKP2, PKP4, PLA1A, PLA2G12A, PLA2G15, PLA2G1B, PLA2G2A, PLA2G4A, PLA2G4C, PLAAT4, PLAC8, PLAG1, PLAU, PLBD2, PLCB4, PLCE1, PLEKHA4, PLEKHF2, PLEKHG4, PLOD2, PLPP3, PLPPR4, PLTP, PLXDC2, PLXNA2, PLXNC1, PM20D2, PML, PMS1, PODN, PODNL1, POF1B, POLH, POLM, POLR2G, POLR2I, POSTN, POU5F2, PPA1, PPFIBP2, PPIP5K1, PPM1K, PPP1R3C, PPP4R4, PPT1, PQBP1, PRAG1, PRCP, PRDM1, PRDM10, PREPL, PRG4, PRIM2, PRKAG2, PRKD1, PRKD3, PRKG1, PROCR, PRPH2, PRPS1, PRRG4, PRRX1, PRUNE2, PSD3, PSMD3, PSMG1, PTCHD1, PTGES, PTGFRN, PTGIS, PTGR1, PTGS2, PTH2, PTMS, PTPN13, PTPN14, PTPN22, PTPRG, PTPRQ, PTX3, PUS7L, PVR, PXDN, PXK, PYROXD2, QPCT, QPRT, QSOX1, RAB11FIP2, RAB20, RAB23, RAB27B, RAB31, RAB38, RAB3B, RABGAP1, RABGEF1, RAET1E, RALGPS2, RANBP17, RANBP3L, RAPGEF5, RAPH1, RASA2, RASA4, RASD1, RASGRF2, RBM12B, RBM28, RBMS1, RBP4, RBPJ, RCAN3, RCE1, RDH5, RECK, RECQL, REEP4, RELCH, REV3L, RFLNB, RFTN1, RFTN2, RFX8, RGCC, RGMB, RGS11, RGS2, RGS5, RGS9, RHBDD2, RHBDF2, RHOB, RHOBTB3, RHOQ, RIC1, RIDA, RIMS1, RIPK4, RMI1, RNASE2, RNF128, RNF130, RNF141, RNF144B, RNF19A, ROR1, RPL12, RPL19, RPL36, RPLP1, RPP21, RPS23, RPS27, RPS6KA2, RRAGB, RRAGC, RRAS, RRAS2, RSPO1, RSRP1, RTKN, RTN4, RTN4RL1, RUFY3, RUNX2, S100A1, S100B, S1PR1, SALL2, SALL3, SAMD12, SAMD4A, SAMD5, SAP30L, SASH1, SAT2, SBF2, SBNO1, SBSPON, SCARA3, SCD, SCG2, SCG5, SCN1A, SCN8A, SCPEP1, SCRN1, SCUBE1, SCUBE3, SDCBP, SDR16C5, SECTM1, SEL1L3, SELENOI, SEMA3A, SEMA3B, SEMA3C, SEMA3D, SEMA6D, SEPTIN7, SERPINB2, SERPINB7, SERPINE1, SERPINE2, SERPINI1, SERTAD4, SETBP1, SEZ6L, SEZ6L2, SF3B5, SFMBT2, SFR1, SFRP2, SFRP4, SFT2D2, SGCD, SGCG, SGF29, SGIP1, SH2D4A, SH3D19, SH3RF1, SH3RF2, SHANK2, SHISA2, SHISA9, SHOX2, SIK1, SIM1, SIPA1L2, SKAP2, SKP2, SLC10A5, SLC11A2, SLC14A1, SLC15A5, SLC16A3, SLC16A7, SLC16A9, SLC1A1, SLC1A3, SLC1A5, SLC20A1, SLC22A15, SLC24A3, SLC25A27, SLC25A28, SLC2A12, SLC2A13, SLC2A3, SLC30A4, SLC30A7, SLC33A1, SLC35A2, SLC35F5, SLC37A3, SLC38A1, SLC38A6, SLC39A10, SLC39A14, SLC39A3, SLC39A8, SLC47A1, SLC49A4, SLC4A11, SLC4A4, SLC4A7, SLC60A2, SLC6A9, SLC7A11, SLC7A14, SLC7A2, SLC7A5, SLC7A6, SLC8A1, SLC9A7, SLC9A8, SLC9A9, SLCO3A1, SLFN12, SLFN5, SLIT2, SLIT3, SMAD4, SMAP2, SMDT1, SMIM14, SMIM3, SMOC2, SMURF2, SMYD2, SNAI2, SNAP25, SNAPC2, SNED1, SNRNP48, SNX33, SOAT1, SOBP, SOCS1, SOD2, SORT1, SOS2, SOX4, SOX5, SOX9, SP4, SPATA13, SPCS3, SPDYE2, SPECC1L, SPINT1, SPNS2, SPOCK1, SPOP, SPP1, SPRY2, SPRY4, SPTBN1, SPTLC3, SQLE, SQOR, SRGAP1, SRGN, SRM, SRPX, SRPX2, SRSF7, SRXN1, SSC5D, SSH1, SSH2, ST3GAL1, ST6GAL1, ST6GALNAC5, STAG1, STAP2, STARD13, STARD4, STARD5, STAT1, STAT4, STC1, STC2, STEAP3, STEAP4, STK39, STMP1, STON2, STOX2, STRADB, STX2, STX6, SUGCT, SULF1, SULT1A2, SULT1C2, SUN1, SUN2, SUSD2, SUSD5, SVBP, SVEP1, SWAP70, SYCP2L, SYNJ2, SYNM, SYNPO2, SYT11, TANC1, TAPBPL, TAS2R14, TBC1D12, TBC1D19, TBC1D3F, TBCK, TBKBP1, TBX18, TBX2, TBXT, TCAF2, TDP2, TDRD7, TENM2, TENM4, TENT5A, TENT5C, TET1, TFRC, TGFA, TGFB1, TGFBR1, TGM5, THBS2, THBS3, THSD4, TIMP2, TIMP3, TINAGL1, TIPARP, TJP2, TLCD1, TLCD2, TLCD5, TLE2, TLN2, TLR2, TLR4, TLR5, TM4SF18, TM4SF20, TM9SF3, TMEM100, TMEM106A, TMEM119, TMEM132B, TMEM163, TMEM165, TMEM200C, TMEM204, TMEM255A, TMEM43, TMEM47, TMEM50A, TMLHE, TMOD2, TMSB4X, TMTC1, TMTC3, TNC, TNFAIP1, TNFAIP3, TNFRSF19, TNFRSF1B, TNFSF15, TNK1, TNKS, TNNC1, TNPO1, TNS3, TOM1L1, TP53I11, TP53INP2, TPD52L1, TPM4, TPPP3, TPRG1, TPSAB1, TRAK2, TRANK1, TRAPPC8, TRIB2, TRIL, TRIM25, TRIM28, TRIM52, TRIM67, TRPC1, TRPM3, TSKU, TSPAN1, TSPAN12, TSPAN18, TSPAN3, TSPAN6, TSPAN7, TST, TSTD1, TTC13, TTC21B, TTC39C, TTC9, TTLL7, TTPAL, TUBG2, TUFT1, TWIST2, TXN, TXNIP, TXNRD1, UAP1L1, UBA3, UBA5, UBAC2, UBALD2, UBC, UBE2E2, UBE2G2, UBE2M, UBR3, UBR4, UBXN11, UGDH, UGGT1, UHMK1, UNC5C, UPK1A, USE1, USP11, USP17L5, USP25, USP40, USP51, USP53, USP9Y, UTRN, UTY, UVRAG, VAMP1, VAMP8, VEGFA, VEPH1, VGLL3, VLDLR, VPS13A, VPS13B, VPS13C, VSTM4, VWA5A, WASF1, WASF3, WDFY1, WDFY3, WDR3, WEE1, WIPI1, WRN, WSB1, WWC2, WWC3, WWP2, XG, XPO4, XPR1, XRCC1, XRCC4, XRN1, XRRA1, XYLB, XYLT1, YBX3, YJU2, YPEL2, YRDC, ZBTB16, ZC3H12C, ZDHHC7, ZFC3H1, ZFP36, ZFX, ZFY, ZFYVE16, ZMAT3, ZNF185, ZNF22, ZNF334, ZNF354C, ZNF358, ZNF362, ZNF37A, ZNF385B, ZNF395, ZNF436, ZNF451, ZNF460, ZNF512B, ZNF581, ZNF711, ZNF737, ZNF853, ZNF93, ZNG1F, ZSWIM7, ZXDB, ZYG11B

Column: 13075_2018_1677_MOESM7_ESM.xlsx-Differentially_expressed_ncRNAs-intersense
Caption: metallothionein 1F (MT1F) and ectonucleotide pyrophosphatase 1 (ENPP1) with their fold changes were 106, **7**  Full list of differentially expressed mRNAs and lncRNAs. (XLSX 1394 kb)
Genes (147): AKAP12, ANKRD33B, AP1G1, APOLD1, ARL17A, ARMC3, ASAP1, ASPH, ATG16L1, ATG4D, ATP11C, AVL9, BICC1, BLID, BNC2, C1orf21, C8orf34, CATSPER3, CCDC92, CCNB1IP1, CDC14B, CELF2, CHD8, CHRDL2, CHRNA7, CKAP5, CLOCK, CNOT1, COP1, COX10, CSNK1E, CWF19L1, DENND1A, DMTF1, DNAH2, E2F3, EDEM2, EFCAB7, ENPP2, EP400, F8, FASTKD2, FASTKD4, FBXO38, FOCAD, FOXP1, GDF15, GET4, GLIS3, GNL3, GPBP1L1, HAUS6, HMBOX1, HNRNPU, INS-IGF2, ITCH, ITGB8, KANSL2, KHDC4, KIF16B, LAMC1, LARGE1, LATS2, LIMA1, LYST, MAGED2, MAML2, MAP3K8, MAP4K3, MBD2, MTURN, MUC20, MYO1B, NAP1L4, NAV1, NAV2, NBPF10, NBPF11, NCOA7, NEK6, NHS, NHSL2, NLK, NOP58, NPAS2, NPIPB3, PANK1, PARP16, PCDHGA6, PEAK1, PLAGL1, PLPP1, POR, PPAN-P2RY11, PRKG1, PRRC2B, PRRX1, PTCD3, PUM1, RABL6, RASSF4, RC3H2, RGS20, RPL17, RPL23A, RPL27A, RPL30, RPL4, RPS12, RPS6KA2, RUNX1, SGMS1, SLC25A43, SLC35F5, SLC47A1, SLIT2, SMYD3, SNRPN, SNX5, SOD1, SOD2, SPAG6, SPTBN1, STOX2, SWAP70, TBC1D19, TCF7L1, TCF7L2, TMEM167A, TMEM220, TMEM245, TMPRSS3, TOMM20, TPT1, TRIO, UBAC2, UBE2R2, UBE3C, UPK3B, VPS13D, VTI1A, WIPI1, WNK1, ZEB2, ZFPM2, ZNF117, ZNRF2

Column: 13075_2018_1677_MOESM7_ESM.xlsx-Differentially_expressed_ncRNAs-antisense
Caption: metallothionein 1F (MT1F) and ectonucleotide pyrophosphatase 1 (ENPP1) with their fold changes were 106, **7**  Full list of differentially expressed mRNAs and lncRNAs. (XLSX 1394 kb)
Genes (79): ACADVL, AGAP2, AGPS, AMPD3, AZIN1, C1QTNF7, CADM1, COX20, CYB5D1, CYP1B1, DEPP1, DNAH10, DNM3, DTL, EDIL3, EHMT1, EOLA2, F8A1, FMO5, FOS, GAREM1, GAS6, GLT8D2, GMNC, HABP4, HECTD2, HIF1A, HMGA2, IL6ST, ITGB3BP, LAMC3, LMO7, LPP, LRRC37A2, MAGI2, MIDEAS, MKLN1, MKX, MME, MMP24, MYLK, NAMPT, NEBL, NF1, NGB, NUDT13, OGA, PCGF3, PIK3CD, PITPNA, PLCE1, PODN, POLR1H, POMZP3, PPP2R5E, PSMD7, PSMG3, PTPRQ, RACK1, RBPMS, RGPD2, RGPD3, RNF217, RRP7A, SBF2, SLC25A6, SLC38A4, SPDYE5, SPTBN1, STEAP4, TAB3, THOC7, TMEM254, TTN, USP53, VEPH1, VIM, WDFY3, ZNF710
